Paper: PMC6936054
Source: Rummagene, which extracts columns of genes from supplementary tables. Genes are given as human symbols even where the study used another organism, and not in the table's order.

Column: 12859_2019_3229_MOESM1_ESM.docx-0-Z-SPCA; 12859_2019_3229_MOESM1_ESM.docx-0-SPCArt; 12859_2019_3229_MOESM1_ESM.docx-1-Z-SPCA; 12859_2019_3229_MOESM1_ESM.docx-1-SPCArt
Caption: on PAAD and HNSC datasets are listed in an additional file (see Additional file **1**)  Additional file 1. The pathways of highest overlap on PAAD and HNSC datasets, the pathway of focal adhesion and ECM-receptor interaction. Matching results of each method on PAAD and HNSC datasets
Genes (53): GNAS, KRT13, KRT16, PKP1, S100A9, SDC1, HSPB1, YWHAZ, HLA-B, CFL1, LAMC2, HLA-C, SLC2A1, S100A2, P4HB, FTL, LDHA, CTSB, KRT6A, PI3, KRT1, CD44, GSTP1, MYH9, PLEC, JUP, CD74, GJB2, ANXA1, FN1, KRT14, DSG3, PSAP, COL17A1, ALDOA, DSP, SPARC, ANXA2, KRT17, ACTG1, KRT6B, HLA-A, KRT4, COL1A1, KRT10, CTSD, PKM, B2M, SFN, HSP90AA1, KRT5, ENO1, CSTB

Column: 12859_2019_3229_MOESM1_ESM.docx-0-GPower; 12859_2019_3229_MOESM1_ESM.docx-1-GPower
Genes (43): ACTG1, KRT4, SFN, LGALS7, KRT5, JUP, CXCL14, CSTB, CRNN, YWHAZ, ANXA1, S100A7, KRT6A, DSG3, FN1, PKM, KRT1, TGM1, KRT6B, KRT15, COL1A1, KRT19, KRT13, KRT16, KLK10, DSP, DSG1, COL17A1, PI3, TGM3, IVL, HSPB1, PKP1, FTL, S100A9, LY6D, KRT10, SLPI, GJB2, KRT17, CSTA, KRT14, S100A2

Column: 12859_2019_3229_MOESM1_ESM.docx-0-PathSPCA; 12859_2019_3229_MOESM1_ESM.docx-1-PathSPCA
Genes (60): TAGLN2, SLC2A1, HLA-C, DSG3, SPARC, ANXA1, P4HB, KRT4, KRT17, PKM, MYH9, ITGA6, FN1, SFN, CTSD, S100A7, JUP, LDHA, LAMC2, KRT16, CFL1, PI3, PLEC, CTSB, HLA-A, FTL, ACTG1, CD74, GJB2, DSP, PKP1, KRT5, KRT14, PSAP, TNC, HSP90AA1, TUBB, YWHAZ, SDC1, LAMB3, COL17A1, COL1A1, S100A9, KRT6A, GSTP1, S100A2, ENO1, TUBA1B, ANXA2, KRT1, CSTB, ALDOA, HSPB1, KRT13, APP, B2M, KRT6B, HLA-B, CD44, ITGB4

Column: 12859_2019_3229_MOESM1_ESM.docx-0-GLPCA; 12859_2019_3229_MOESM1_ESM.docx-1-GLPCA
Genes (50): KRT10, FN1, ENO1, CD74, SDC1, COL1A1, YWHAZ, ALDOA, HSPB1, B2M, CSTB, SLC2A1, KRT13, SFN, KRT6A, ANXA1, SPARC, CSTA, CTSB, KRT1, ANXA2, DSP, P4HB, ACTG1, HLA-B, MYH9, LDHA, KRT5, S100A7, LAMC2, PI3, KRT4, JUP, KRT6B, DSG3, KRT17, PLEC, PKP1, CFL1, CD44, PKM, HLA-A, GSTP1, S100A9, KRT14, S100A2, GJB2, COL17A1, KRT16, HLA-C

Column: 12859_2019_3229_MOESM1_ESM.docx-0-GLSPCA; 12859_2019_3229_MOESM1_ESM.docx-1-GLSPCA
Genes (59): KRT6A, PKM, KRT14, KRT15, S100A2, LDHA, B2M, CD74, DSG3, TUBA1B, APP, SPARC, P4HB, ENO1, HSPA1A, COL1A1, PKP1, CTSD, CD44, PSAP, HLA-B, GJB2, CFL1, GSTP1, TNC, SDC1, ALDOA, KRT19, CTSB, COL6A1, FN1, KRT17, LAMB3, SLC2A1, JUP, LAMC2, TUBB, MYH9, KRT16, ANXA1, HSPB1, DSP, HSP90AA1, KRT6B, SFN, PLEC, ACTG1, KRT13, TAGLN2, FTL, COL17A1, S100A9, YWHAZ, KRT5, ANXA2, HLA-A, HLA-C, PI3, ITGA6
